Gene lists read by software from the paper's tables and supplementary files (Rummagene). Names were converted to human gene symbols, whatever the organism studied; row order is not kept.

Genes (84): AKT1 AMBRA1 APP ATG10 ATG12 ATG16L1 ATG16L2 ATG3 ATG4A ATG4B ATG4C ATG4D ATG5 ATG7 ATG9A ATG9B BAD BAK1 BAX BCL2 BCL2L1 BECN1 BID BNIP3 CASP3 CASP8 CDKN1B CDKN2A CLN3 CTSB CTSD CTSS CXCR4 DAPK1 DRAM1 DRAM2 EIF2AK3 EIF4G1 ESR1 EVA1A FADD FAS GAA GABARAP GABARAPL1 GABARAPL2 HDAC1 HDAC6 HGS HSP90AA1 HSPA8 HTT IFNG IGF1 LAMP1 LAMP2 MAP1LC3A MAP1LC3B MAPK14 MAPK8 MTOR NFKB1 NPC1 PIK3C3 PIK3R4 PRKAA1 PTEN RAB24 RAB27A RB1 RPS6KB1 SNCA SQSTM1 TGFB1 TGM2 TMEM74 TNF TNFSF10 TP53 TP73 ULK1 ULK2 UVRAG WIPI1
Column: Table_8.xlsx-Sheet1-Table_S8_Customly_defined_signature_of_84_genes_associated_to_autophagy_according_to_Orlotti_et_al_37
Caption: in Ref. 37 were preserved in the original tumor and ODXs of OICI-EPS-0530 ( **Table S8**)  Click here for additional data file

Genes (1536): A2M AAMDC AASS ABCA5 ABCA8 ABCA9 ABCB4 ABCC5 ABCC8 ABCC9 ABCF1 ABLIM1 ABLIM2 ABLIM3 ABRA ACACB ACADM ACADS ACAT1 ACHE ACKR1 ACO2 ACOT1 ACOT2 ACOT6 ACSL1 ACSM5 ACSS1 ACSS2 ACSS3 ACTA1 ACTC1 ACTN2 ACTN3 ACYP2 ADAM33 ADAMTS1 ADAMTS17 ADAMTSL4 ADARB1 ADARB2 ADCY2 ADCY9 ADGRF5 ADGRL4 ADH1B ADH1C ADHFE1 ADPRHL1 ADRA2B ADRB2 ADSL ADSS1 AFAP1L1 AFF1 AGBL1 AGL AGMAT AGPAT1 AGT AHDC1 AHSP AK1 AK3 AKAP1 AKAP6 AKR1B1 AKR1C2 AKTIP ALDH1A1 ALDH1B1 ALDH1L1 ALDH4A1 ALDH5A1 ALDH6A1 ALDOA ALKBH5 ALPK2 ALPK3 AMHR2 AMIGO1 AMOT AMOTL1 AMPD1 AMY2B ANGPT2 ANGPTL1 ANK1 ANK2 ANKH ANKRD1 ANKRD2 ANKRD23 ANKRD33B ANKRD35 ANKRD39 ANKRD46 ANKRD9 ANO1 ANO5 ANOS1 AOC3 AOPEP APBB1 APOBEC2 APOD APOE APOL3 AQP1 AQP3 AQP4 AQP7 AR ARHGAP10 ARHGAP6 ARHGDIB ARHGEF6 ARID5B ARNT2 ARPP19 ARPP21 ARRDC2 ART1 ART3 ART5 ARX ASAP3 ASB10 ASB11 ASB12 ASB14 ASB15 ASB16 ASB18 ASB2 ASB4 ASB5 ASB8 ASPA ASPH ATG4D ATOH8 ATOSA ATP1A2 ATP1B4 ATP2A1 ATP2A2 ATP2B2 ATP5F1A ATP5F1D ATP5ME ATP5PF ATP8A1 ATPAF1 AVIL AXIN2 BACH2 BAG1 BAG3 BCL2 BCL2L13 BCL6 BCO2 BDH2 BEND5 BEST3 BHMT2 BIN1 BLCAP BLTP1 BMERB1 BMP4 BOC BOLL BTBD1 BTBD6 BTG2 BTNL9 BZW2 C10orf71 C11orf52 C11orf71 C11orf96 C14orf180 C14orf39 C16orf86 C19orf47 C1QTNF9 C1orf115 C1orf162 C1orf167 C1orf21 C1orf54 C22orf39 C2CD4B C2orf68 C3orf18 C6orf47 CA2 CA3 CA4 CAB39 CACNA1S CACNA2D1 CACNA2D3 CACNB1 CACNG1 CADM2 CALCOCO1 CALML6 CAMK2A CAMK2B CAND2 CAP2 CAPN3 CAPS2 CARD16 CARNS1 CASP1 CASQ1 CASQ2 CASTOR2 CASZ1 CAT CAV3 CAVIN2 CAVIN4 CBFA2T3 CBX7 CCDC110 CCDC141 CCDC152 CCDC28B CCDC3 CCDC43 CCDC63 CCDC69 CCDC85A CCDC85C CCL14 CCL2 CCL21 CCSER2 CD300LG CD36 CD38 CD3D CD55 CD79B CD93 CDC37L1 CDH13 CDH15 CDH23 CDH5 CDK15 CDKN1C CDNF CDO1 CEACAM1 CEBPB CECR2 CELSR2 CEP68 CEP85 CERS1 CFAP100 CFAP61 CFD CFI CFL2 CHAC1 CHAD CHCHD10 CHCHD3 CHMP1B CHRNA1 CHRNA10 CHRNB1 CHRND CHRNG CILP CIMAP1D CIMIP2B CIPC CIROZ CISH CKM CKMT2 CLASP2 CLCN1 CLCN4 CLDN5 CLEC14A CLEC1A CLEC3B CLIC5 CLIP1 CLIP4 CLTCL1 CMBL CMYA5 CNBD2 CNKSR1 CNKSR2 CNNM3 CNST CNTFR COBL COL15A1 COL21A1 COL4A3 COL4A4 COLGALT2 COPZ2 COQ10A COQ8A COQ9 CORO6 COX17 COX4I2 COX5A COX5B COX6A2 COX6C COX7A1 COX7C COXFA4 CPEB3 CPEB4 CPED1 CPT1B CPT2 CPVL CRACDL CRADD CRAT CRIM1 CRY2 CRYAB CSDE1 CSNK2B CSPG4 CSRP3 CST3 CTNNA3 CTSF CUL5 CUTC CXXC5 CYB5R1 CYBRD1 CYC1 CYP17A1 CYP27A1 CYP2J2 CYP2U1 CYP39A1 CYP4B1 CYREN CYRIA CYYR1 DAAM2 DAPK2 DBNDD2 DCAF6 DCN DCUN1D2 DDIT4L DDN DEFA1 DEFB124 DENND2C DEPP1 DEPTOR DES DEXI DGKD DHRS7 DHRS7B DHRS7C DIP2C DIPK2B DIXDC1 DLK1 DMD DMRT2 DNAJA4 DNAJB5 DNAJC28 DOK5 DOK7 DPEP2 DPF3 DTNA DUSP26 DUSP28 DUSP29 DUSP3 DYNLL2 DYNLT5 DYRK1B DYSF EBF3 ECEL1 ECH1 ECHDC3 ECI2 ECM2 ECPAS ECRG4 ECSCR ECSIT EEF1A2 EEPD1 EGF EGFLAM EGR1 EHBP1L1 EIF1AY EIF4EBP3 EMC3 EMCN EMP2 EN1 ENDOD1 ENDOG ENO3 ENPEP ENPP4 ENPP5 ENTREP1 EPDR1 EPHB1 EPHX1 EPM2A ERBB4 ESAM ESR1 ESRRB ESRRG ETFDH EVA1A EVI5L EXTL1 EYA4 FABP3 FABP4 FABP7 FAM107A FAM110B FAM13A FAM13C FAM149A FAM181A FAM184B FAM47E-STBD1 FAM78A FAM89A FASTKD5 FBP2 FBXL17 FBXL22 FBXO10 FBXO30 FBXO31 FBXO32 FBXO34 FBXO40 FBXW5 FCN3 FDX1 FEM1A FEZ2 FGD5 FGF13 FGF6 FGL2 FHIP1A FHL1 FHL3 FHL5 FILIP1 FILIP1L FITM1 FITM2 FKBP5 FLNC FLRT2 FLT1 FMC1 FMO2 FNDC5 FOS FOSB FOXN3 FOXO3 FOXO4 FOXO6 FRMD3 FSD1L FSD2 FUNDC2 FXR1 FXYD1 FXYD4 FXYD6 FYCO1 FYTTD1 FZD4 FZD7 FZD9 G0S2 GABRR2 GADD45B GADD45G GADL1 GALNT15 GAMT GANC GAS2 GAS2L2 GATD3 GBE1 GBX1 GDF1 GDNF GFOD1 GGT5 GGT7 GHR GIMAP1 GIMAP4 GIMAP5 GIMAP6 GIMAP7 GIMAP8 GIPC2 GKAP1 GLCE GLRX GLT1D1 GLUL GMPR GNAL GOLGA4 GOLGA8N GOT1 GPANK1 GPAT2 GPD1 GPD1L GPIHBP1 GPNMB GPR157 GPR17 GPT GPT2 GRB10 GREB1L GRIP2 GSDMC GSTM2 GTPBP8 GUCD1 GUCY1A1 GUCY1B1 GYG1 GYPC GYS1 H1-2 H2BC21 HADH HADHA HADHB HAGH HBA1 HBA2 HBB HBM HBS1L HDAC4 HECA HEG1 HELQ HERC3 HES6 HEXIM2 HEY2 HHATL HIF1AN HIF3A HIGD1B HIGD2A HINT3 HJV HK1 HLA-A HLA-C HLA-DMA HLA-DPA1 HLA-DPB1 HLA-DQA1 HLA-DQB1 HLA-DRA HLA-DRB1 HLA-DRB3 HLA-DRB4 HMCN2 HMGCS2 HOMER1 HOMER2 HOPX HOXC10 HPD HPN HRC HS6ST1 HSDL2 HSPA12B HSPA1A HSPA1B HSPA2 HSPB1 HSPB2 HSPB3 HSPB6 HSPB7 HSPB8 HTD2 HYAL1 HYAL4 HYCC1 ICAM2 IDH2 IDI2 IDO1 IGF2 IGFBP2 IGFBP5 IGFBP6 IGFN1 IGSF22 IGSF9B IHO1 IKZF2 IL12RB2 IL17D IL6 IL6R ILRUN IMPA2 INKA1 INMT INSR IP6K3 IRF7 IRS1 ISCA1 ITGA1 ITGA7 ITGB1BP2 ITIH3 ITIH4 ITIH5 JPH1 JPH2 JSRP1 JUN JUNB KANK1 KAT14 KAT2B KBTBD12 KBTBD13 KBTBD8 KCNA7 KCNB1 KCND3 KCNE5 KCNJ11 KCNJ12 KCNN3 KCNQ5 KCNS3 KCNT1 KCTD12 KDM5D KIAA0040 KIAA0232 KIF13A KIF1B KIF1C KIF25 KLF10 KLF12 KLF15 KLF2 KLF9 KLHDC3 KLHDC8B KLHL18 KLHL21 KLHL24 KLHL29 KLHL30 KLHL31 KLHL33 KLHL34 KLHL38 KLHL40 KLHL41 KLHL8 KPNA3 KPNA5 KY LARGE1 LBX1 LDB3 LDHD LENG1 LGI1 LGI4 LGR5 LIFR LIMCH1 LIMS2 LIN7B LINGO4 LMCD1 LMO1 LMO2 LMO7 LMOD1 LMOD2 LMOD3 LONRF3 LPIN1 LRRC14B LRRC2 LRRC20 LRRC30 LRRC32 LRRC38 LRRC39 LRRC3B LRRC66 LRRN1 LSM10 LSMEM1 LSMEM2 LSP1 LTBP1 LUM LY96 LYRM7 LYSMD4 MACROD1 MAF1 MAFA MAMSTR MAOA MAOB MAP1LC3B MAP3K20 MAP3K7CL MAP4 MAP4K1 MAP6D1 MAPK12 MAPKAPK3 MAPRE3 MAPT MASP1 MAST2 MAVS MB MBNL1 MBP MCCC2 MDH2 ME1 MEF2C MEF2D MEGF10 MEGF9 MEOX1 MESP1 METTL21C MFGE8 MFN2 MGP MGST1 MGST2 MIB2 MID1IP1 MIMS2 MITF MKNK2 MLF1 MLIP MLLT6 MLPH MLXIPL MLYCD MN1 MOCS1 MPC1 MPP7 MPPED2 MPV17L MRAS MRLN MRM1 MROH5 MROH8 MRPL33 MRPL34 MRPL41 MSC MSRB2 MSS51 MSTN MT-ATP6 MT-ATP8 MT-CO1 MT-CO2 MT-CYB MT-ND1 MT-ND2 MT-ND3 MT-ND4 MT-ND4L MT-ND5 MT1X MTARC2 MTLN MTMR10 MTRES1 MTSS2 MTURN MTUS1 MUSTN1 MYADML2 MYBPC1 MYBPC2 MYBPH MYCT1 MYF5 MYF6 MYH1 MYH11 MYH14 MYH2 MYH3 MYH6 MYH7 MYH7B MYL1 MYL11 MYL12A MYL2 MYL3 MYLK2 MYO18A MYO18B MYO7B MYOC MYOD1 MYOG MYOM1 MYOM2 MYOM3 MYORG MYOT MYOZ1 MYOZ2 MYOZ3 MYPN NAALADL1 NANOS1 NAP1L4 NATD1 NCOA1 NDN NDNF NDRG2 NDUFA3 NDUFA6 NDUFA8 NDUFAF1 NDUFAF3 NDUFB1 NDUFB10 NDUFB2 NDUFB3 NDUFB4 NDUFB5 NDUFB9 NDUFC1 NDUFC2 NDUFS1 NDUFS7 NEB NECAB3 NEK10 NES NEURL1 NEURL1B NEXN NFATC1 NFE2L1 NFIC NFIX NFKBIL1 NFU1 NGRN NHERF2 NIPSNAP2 NIPSNAP3B NKAIN2 NKAPL NKIRAS1 NLRP8 NMRK1 NMRK2 NNAT NNT NOP9 NOS1 NOSTRIN NOTCH3 NPIPA1 NPIPA3 NPIPA5 NPR3 NQO1 NQO2 NR1D2 NR3C1 NR3C2 NR4A1 NR4A3 NRAP NRG4 NRIP1 NT5C1A NTF4 NUDT4B NUDT8 NXPE3 NXPH3 OBSCN OGDH OLFML2A OPTN OSBPL11 OSBPL6 OSGIN1 OTUD1 OXCT1 OXR1 P2RX6 P2RY1 P2RY2 PACSIN3 PADI2 PAGE4 PAIP2B PALMD PANK1 PARM1 PARP15 PARVB PAX7 PBX1 PBXIP1 PCBP4 PCMTD1 PCMTD2 PCNT PCYOX1 PDE11A PDE4A PDE4B PDE4C PDE4DIP PDE7A PDGFRL PDHB PDK2 PDK4 PDLIM1 PDLIM2 PDLIM3 PDLIM5 PDP1 PDPN PDZD2 PDZRN3 PEBP4 PECAM1 PERM1 PFKFB1 PFKFB3 PFKM PGAM2 PGAP4 PGM1 PGPEP1 PGPEP1L PHKA1 PHKB PHKG1 PHPT1 PHTF2 PHYH PHYHD1 PIK3R1 PIM3 PINK1 PITX1 PITX2 PITX3 PKD2L2 PKDCC PKIA PKNOX2 PKP1 PLA1A PLA2G12A PLA2G4C PLA2G4F PLAAT1 PLAAT3 PLAC9 PLCB1 PLCD4 PLCL1 PLCL2 PLEC PLEKHF1 PLGLB2 PLIN4 PLIN5 PLN PLPP7 PLVAP PLXNA2 PNMT PNPLA7 PNRC1 POLR3GL POMC POPDC1 POPDC2 POPDC3 PPARA PPARGC1A PPDPFL PPM1J PPM1L PPP1R12B PPP1R14C PPP1R16B PPP1R1A PPP1R2 PPP1R27 PPP1R3A PPP1R3B PPP1R3C PPP2R3A PPP2R3B PPP3CB PRADC1 PRDX2 PREB PREP PRKAA2 PRKAB2 PRKACA PRKAG3 PRKAR2A PRKCQ PRKG1 PRKN PROB1 PRR16 PRSS50 PRSS56 PSTPIP2 PTGDS PTGES3L PTGES3L-AARSD1 PTGR3 PTP4A3 PTPRB PTPRQ PVALB PVRIG PWWP3B PYGM RAB12 RAB30 RAB40B RAB9B RABEP1 RAD23A RAI2 RALGAPA2 RAMP1 RAMP3 RAPGEF1 RAPSN RARRES2 RASA4 RASA4B RASD1 RASD2 RASGRP2 RASGRP3 RASL10B RASL12 RBFOX1 RBFOX2 RBM20 RBM24 RBM38 RCAN2 RCOR3 RCSD1 REEP1 RERE RERGL RETREG1 RGCC RGMA RGN RGS16 RGS3 RGS6 RGS9BP RHOBTB3 RHOQ RIC3 RIF1 RIIAD1 RILP RIPOR2 RIPPLY2 RMND5A RNASE1 RNASEH2C RNF123 RNF150 RNF157 ROGDI RORA RORC RPL3L RPP21 RPP25L RPS6KA5 RPS6KL1 RPUSD4 RRAD RRAGD RSPO3 RTN2 RUSC2 RXRA RXRG RYR1 S100A12 S100A8 S100A9 SAMD4A SAMM50 SATB1 SBDS SCARB2 SCGB1D2 SCHIP1 SCN1B SCN2B SCN3B SCN4A SCN4B SCT SCUBE2 SCX SDHA SDHD SELENOP SELENOW SEMA3G SEMA4D SEMA6C SEMA6D SERPINF1 SERPINI1 SESN1 SETBP1 SETD7 SFMBT1 SGCA SGCB SGCD SGCG SH2B2 SH2D1B SH3BGR SH3RF2 SHANK3 SHE SHISA4 SIK2 SIKE1 SIPA1L2 SIRT2 SIRT4 SIX1 SIX2 SIX4 SLC14A1 SLC16A10 SLC19A2 SLC1A1 SLC1A3 SLC1A4 SLC20A2 SLC22A3 SLC24A3 SLC25A12 SLC25A20 SLC25A25 SLC25A27 SLC25A30 SLC25A34 SLC25A4 SLC25A42 SLC25A46 SLC29A2 SLC2A4 SLC2A5 SLC31A2 SLC36A2 SLC37A4 SLC38A3 SLC38A4 SLC40A1 SLC43A1 SLC43A2 SLC43A3 SLC44A5 SLC47A1 SLC7A2 SLC7A4 SLC8A3 SLC9A2 SLCO5A1 SLITRK4 SLN SLPI SMAD9 SMARCA2 SMARCD3 SMCO1 SMDT1 SMIM2 SMIM20 SMIM26 SMN2 SMOC1 SMOC2 SMPX SMTNL1 SMTNL2 SMYD1 SNAI3 SNED1 SNN SNRPN SNTA1 SNURF SNX20 SOBP SOD3 SORBS1 SORT1 SOS2 SOX13 SOX6 SOX7 SPARCL1 SPEG SPINK2 SPOCK1 SPON2 SPTB SPX SRL SRPK3 SSPN ST3GAL1 ST3GAL3 ST3GAL5 ST6GAL1 ST8SIA5 STAC3 STAG3 STAT5B STAU2 STBD1 STIMATE-MUSTN1 STK40 STOM STON2 STRIP2 STRIT1 SUCLA2 SUGCT SULT1C4 SVIL SYNC SYNM SYNPO SYNPO2 SYNPO2L SYPL2 TACC2 TADA2A TADA2B TAF13 TAFA5 TAL2 TAPT1 TARS3 TBC1D4 TBKBP1 TBX1 TBX15 TBX3 TCAP TCEA3 TCEAL7 TCF15 TCL1A TCP11L2 TEAD3 TECRL TEK TENM3 TENT5C TESK2 TFEB TGFBR3L THAP9 THBD THBS4 THNSL2 THPO THRB THRSP TIMM8B TIMP3 TIMP4 TINAGL1 TLE1 TLE2 TLE4 TLN2 TLR4 TMEM108 TMEM11 TMEM126A TMEM131L TMEM140 TMEM143 TMEM170B TMEM176B TMEM178B TMEM182 TMEM204 TMEM233 TMEM255B TMEM273 TMEM38A TMEM38B TMEM47 TMEM52 TMEM65 TMEM70 TMEM8B TMOD1 TMOD4 TMTC1 TMX4 TNNC1 TNNC2 TNNI1 TNNI2 TNNI3K TNNT1 TNNT3 TNS1 TOGARAM2 TOM1 TOM1L2 TOMM7 TP63 TPD52L1 TPM1 TPM2 TPM3 TPO TPPP TPPP2 TPT1 TRAK1 TRDN TRIB1 TRIM26 TRIM32 TRIM45 TRIM54 TRIM63 TRIM69 TRIM7 TRIM72 TRIP10 TRPA1 TRPT1 TSPAN7 TSPAN8 TSPYL1 TSPYL5 TTC23 TTC33 TTC9 TTLL11 TTLL7 TTN TTYH2 TUBA4A TUBA8 TXLNB TXNIP TYRP1 TZMP1 UBAC1 UBALD2 UBE2D1 UBE2G1 UBE2QL1 UBR3 UCHL1 UCP3 UFSP2 UGP2 UGT3A1 UNC45B UPK3A UQCC5 UQCR10 UQCR11 UQCRB UQCRC1 UQCRFS1 UQCRQ USO1 USP13 USP2 USP25 USP28 USP38 USP6 USP9Y UTP11 UTY VAMP5 VDAC3 VGLL2 VIT VLDLR VMO1 VN1R2 VSIG2 VSIR VWA8 VWF VXN WASF3 WDTC1 WFIKKN2 WIPF3 WNK2 WNT11 WNT9A WWP1 XIRP1 XIRP2 XPO4 YBX3 YIPF7 YPEL1 YWHAG ZBED6 ZBTB16 ZBTB18 ZBTB43 ZBTB44 ZBTB47 ZCCHC24 ZCWPW2 ZER1 ZFP36 ZHX3 ZIC1 ZNF106 ZNF181 ZNF25 ZNF385B ZNF41 ZNF423 ZNF438 ZNF441 ZNF462 ZNF516 ZNF532 ZNF662 ZNF703 ZNF774 ZNF853 ZSCAN31 ZYG11B
Column: Table_4.xlsx-Sheet1-Unnamed_1
Caption: at fold changes > 2, respectively ( Supplementary Figure 4A and Tables S3, and **S4**)  Click here for additional data file

Genes (826): A2M A4GALT ABRA ACLY ACOT7 ACP5 ACSL5 ACTA1 ACTB ACTG1 ACTN2 ACTN3 ACTR3 ACYP2 ADAMTS8 ADCYAP1 ADM ADSS1 AEBP1 AFAP1L2 AGL AHNAK2 AK1 AKAP12 AKR1B1 AKR1C2 AKR1C3 ALCAM ALPK3 ALS2CL AMIGO2 AMPD1 ANGPTL5 ANK1 ANKRD1 ANKRD2 ANKRD23 ANO1 ANO8 ANO9 ANPEP ANXA1 ANXA2 ANXA4 AOC2 AP1S1 APCDD1 APLP2 APOBEC2 APOBEC3C APOBEC3F APOC1 APOD APOE APP AQP1 ARF3 ARHGAP4 ARHGDIB ARHGEF3 ARID5A ARL4C ARL6IP1 ARPC1A ARPC1B ARPC3 ART3 ASB5 ASPH ASPHD1 ASPN ATP1A1 ATP1A2 ATP2A1 ATP2A2 ATP6V1E1 AURKB BAX BCL2A1 BEX3 BGN BIN1 BIRC7 BMAL2 BST2 BUD31 C10orf71 C12orf75 C19orf33 C1QA C1QB C1QC C1S C3 C5orf15 C6orf141 CA3 CACNA1S CACNB1 CACNG1 CALR CAP1 CAP2 CAPG CAPN3 CAPRIN2 CASQ1 CASQ2 CAV1 CAV2 CAV3 CAVIN3 CAVIN4 CCDC69 CCL2 CCL20 CCL21 CCN2 CCN4 CCNA1 CCNB1 CCND1 CCT2 CD34 CD36 CD40 CD44 CD68 CD70 CD9 CDC20 CDC25B CDH13 CDK1 CDK17 CDK2AP2 CDK4 CENPM CENPT CFL1 CILP CIMIP2B CKB CKLF CKLF-CMTM1 CKM CKMT2 CKS1B CKS2 CLDN1 CLDN2 CLDN3 CLDN4 CLEC11A CLEC4E CLIC5 CLIC6 CLMP CLU CMTM3 CMYA5 CNKSR3 CNN2 CNN3 COL1A1 COL1A2 COL22A1 COL23A1 COL3A1 COL5A1 COL6A1 COL6A2 COL6A3 COMP COQ8A CORO1B CORO6 COTL1 COX6A1 COX6A2 COX7A1 COXFA4L3 CP CPNE8 CPXM2 CRABP2 CRIP1 CRYAB CRYM CSF2 CSRP3 CST3 CTHRC1 CTSK CXCL1 CXCL2 CXCL3 CXCL6 CXCL8 CXCR4 CYB5B CYB5R1 CYB5R2 CYBA CYBRD1 CYP3A5 CYP4F12 DCAF6 DCBLD2 DCDC2 DCN DDB2 DDIT4L DEGS1 DEPTOR DES DHRS3 DHRS7C DKK3 DMKN DNTTIP1 DOK5 DPYSL2 DPYSL3 DUOX2 DUSP26 DYNLL1 EBI3 ECM1 ECM2 EDNRB EEF1A1 EEF1A2 EFHD2 EFNB1 EGLN3 EGR1 EHF EIF4A1 EIF6 ELK3 ELOVL1 EMILIN1 EMP1 EMP3 ENO1 ENO2 ENO3 ENPP3 EPAS1 EPB41L2 EPCAM ERFE ERRFI1 EZR F11R F2RL1 FABP3 FABP4 FABP5 FADS2 FAM180A FAM3C FAM47E-STBD1 FAP FBP2 FBXO32 FBXO40 FCER1G FEM1A FEZ1 FGFR4 FHL1 FHL2 FHL3 FKBP10 FLNA FLNB FLNC FN1 FNDC5 FOS FOSB FOSL1 FOXM1 FSCN1 FUT8 FXYD1 FXYD2 FXYD5 FXYD6-FXYD2 FYCO1 G0S2 GADD45G GAL GALNT14 GAMT GAS6 GCHFR GDPD5 GEM GET1-SH3BGR GIPR GJB2 GLRX GLS GLUL GNAO1 GNB1 GNG11 GP1BB GPC1 GPD1 GPD1L GPNMB GPR143 GPRC5A GPRC5C GPX3 GSN GSTP1 GUSB GYPC H2BC12 HAS3 HBA1 HBA2 HBB HBD HGF HHATL HIF1A HJV HMGA1 HMGA2 HMGN1 HOXB8 HRC HSD3B7 HSP90B1 HSPB2 HSPB3 HSPB6 HSPB7 HSPB8 HTRA1 IDH2 IDI2 IFI16 IFI30 IFITM1 IFITM2 IFITM3 IGF2 IGF2BP2 IGF2BP3 IGFBP4 IGFBP5 IGFBP6 IGFL1 IGFN1 IKBIP IL13RA2 IL17D IL17RC IL17RE IL18 IL1A IL1B IL1R1 INA INAVA INS-IGF2 IQGAP1 ISG20 ISYNA1 ITGA10 ITGA3 ITGA7 ITGA8 ITGAV ITGBL1 ITIH4 ITM2B ITPR2 JPH1 JPH2 JPT2 JSRP1 KIF12 KIF1B KLHL29 KLHL40 KLHL41 KPNA2 KRT18 KRT19 KRT8 LAMB1 LAMB3 LAMC1 LAMC2 LAPTM5 LCN2 LDB3 LDHB LEMD1 LGALS1 LGALS3 LGALS3BP LIMCH1 LIMS1 LIPH LMCD1 LMNB1 LMOD1 LMOD2 LMOD3 LRRC2 LRRC20 LRRC39 LTBR LUM LYPD1 MAP3K20 MARCKSL1 MARVELD1 MATN2 MB MCM7 MDK MEF2C MEOX1 MET MFAP5 MFGE8 MGARP MGP MISP MLIP MMP1 MMP10 MMP14 MMP7 MMP9 MPZL1 MRGPRF MRLN MSN MSS51 MT1E MT1M MT1X MT2A MTHFD1L MTMR11 MUC1 MUSTN1 MXRA8 MYADM MYBPC1 MYBPC2 MYF6 MYH1 MYH2 MYH6 MYH7 MYL1 MYL11 MYL2 MYL3 MYL6 MYL9 MYLK2 MYO18B MYOF MYOM1 MYOT MYOZ1 MYOZ2 MYPN NDRG2 NEB NECAB2 NETO2 NEXN NFATC2 NFE2L3 NFKB2 NFKBIA NGEF NME1 NME4 NMRK2 NONO NOTCH3 NPC2 NPM3 NPNT NPTX1 NR0B2 NR4A1 NRAP NRCAM NRGN NT5E NTN1 OBSCN OCIAD2 ODC1 OSBPL3 PABPC1 PACSIN3 PADI2 PALMD PAX8 PCDHGA11 PCDHGA12 PCDHGC3 PCLAF PCOLCE PDE1B PDE4DIP PDGFRA PDIA3 PDIA4 PDK4 PDLIM3 PDLIM5 PDZK1IP1 PEBP4 PERM1 PERP PFKM PFKP PFN1 PGAM1 PGAM2 PGLS PGM1 PGRMC1 PHKG1 PHLDA1 PHYH PILRA PKIA PLAT PLAU PLAUR PLEK2 PLEKHA1 PLEKHB1 PLIN4 PLK1 PLK2 PLN PLPP1 PLPP2 PLPP7 PLSCR1 PLTP PMEPA1 PODXL PON2 POPDC3 POSTN PPDPFL PPIA PPIB PPP1R13L PPP1R1A PPP1R3A PPP1R3C PRDX2 PRELID1 PROCR PSPH PTBP1 PTGES PTGIR PTGIS PTGS2 PTH1R PTMA PTMS PTPRF PTTG1 PTTG1IP PXDN PYCARD PYGL PYGM QPCT QPRT RAB34 RAMP1 RAN RARRES2 RBFOX1 RBM24 RBM3 RCN3 RGS1 RGS2 RHEX RHOC RHOF RIMKLB RIPK2 RNASE1 RNASET2 RNF122 RNF207 RORC RPL3 RPL3L RRAD RRBP1 RTN2 RYR1 S100A1 S100A10 S100A11 S100A16 S100A2 S100A4 S100A6 S1PR3 SAT1 SCD SCG2 SCN1B SCNN1A SDC4 SELENOP SEMA3C SEMA6C SEPTIN5 SERPINA3 SERPINE1 SERPINH1 SFN SFRP2 SFRP4 SGCA SGCG SGPP2 SH3BGR SH3BGRL3 SH3KBP1 SHC1 SHISA4 SLC16A14 SLC16A4 SLC20A1 SLC25A4 SLC25A5 SLC2A1 SLC2A5 SLC38A1 SLC39A14 SLC44A2 SLC49A3 SLC7A7 SLCO4A1 SLN SMAGP SMARCD1 SMCO1 SMPX SMS SMTNL1 SMTNL2 SMYD1 SNCG SNRPF SNTA1 SNX10 SNX7 SOX9 SPARC SPARCL1 SPATS2 SPC24 SPEG SPHK1 SPINT1 SPINT2 SPOCK1 SPON2 SPP1 SQOR SRGN SRL SRPK3 SRSF9 SS18 STAC3 STAT6 STBD1 STIMATE-MUSTN1 STK39 STMN1 STMN3 STOM STRIT1 STXBP2 SUCLA2 SUMF2 SVIL SYNM SYNPO SYNPO2 SYNPO2L SYPL2 TAGLN TAGLN2 TAX1BP3 TBX5 TCAP TCEAL9 TCIM TEK TES TFPI TFPI2 TGFB1 TGM2 THBD THBS2 THBS3 THBS4 THEMIS2 THY1 TIMP1 TIMP2 TIMP3 TK1 TKT TLE2 TM4SF1 TM7SF3 TMC5 TMEM106C TMEM132A TMEM158 TMEM163 TMEM38A TMEM51 TMEM52 TMOD1 TMOD4 TMPO TMPRSS2 TMSB10 TMSB4X TNFAIP2 TNFAIP6 TNFRSF10B TNFRSF12A TNFSF9 TNNC1 TNNC2 TNNI1 TNNT1 TNS3 TP53I3 TPD52L1 TPM1 TPM2 TPM3 TPM4 TRAF5 TRDN TRIB3 TRIM47 TRIM54 TRIM63 TRIML2 TRNP1 TSPAN1 TSPAN15 TSPAN4 TSPAN7 TSTD1 TTN TTYH3 TUBA1A TUBA1B TUBA1C TUBA4A TUBA8 TUBB3 TUBB6 TWF1 TWSG1 TXLNB TXN TXNDC5 TXNIP TYMP TYMS TYROBP UBE2C UCP3 UNC45B USP13 VAMP5 VCAN VGLL2 VIM VKORC1 VMP1 VNN1 VNN2 WDR54 WNT5B WWTR1 XIRP1 XIRP2 YBX3 YWHAQ YWHAZ ZFP36 ZNF106 ZWINT
Column: Table_5.xlsx-シート1_-_Kmeans-Table_S5_Gene_list_of_each_cluster_with_Kmeans_Enrichment_analyses_in_Normal_EPSTissue_and_ODX
Caption: Kmeans Enrichment analyses for gene functional and ontological characterization ( Supplementary Figure 4B and **Tables S5**)  Click here for additional data file

Genes (618): A2M A4GALT ACOT7 ACP5 ACSL5 ACTA1 ACTG1 ACTN2 ACTN3 ACTR3 ADCYAP1 AEBP1 AFAP1L2 AHNAK2 AK1 AKAP12 AKR1B1 AKR1C2 AKR1C3 ALPK3 ALS2CL AMIGO2 AMPD1 ANGPTL5 ANK1 ANKRD1 ANKRD2 ANKRD23 ANO1 ANO8 ANO9 ANXA1 ANXA2 ANXA4 AOC2 APCDD1 APLP2 APOBEC2 APOBEC3C APOBEC3F APOC1 ARF3 ARHGAP4 ARHGEF3 ARID5A ARL4C ARL6IP1 ARPC1A ARPC1B ART3 ASB5 ATP1A1 ATP1A2 ATP2A1 ATP2A2 ATP6V1E1 BCL2A1 BEX3 BIN1 BIRC7 BMAL2 BST2 BUD31 C10orf71 C12orf75 C19orf33 C1QA C1QB C1QC C1S C3 C5orf15 C6orf141 CA3 CACNA1S CACNB1 CACNG1 CAP2 CAPN3 CAPRIN2 CASQ2 CAV1 CAV2 CAV3 CAVIN3 CAVIN4 CCDC69 CCL2 CCL20 CCL21 CCN2 CCN4 CCNA1 CCNB1 CCT2 CD34 CD36 CD40 CD44 CD68 CD70 CD9 CDC25B CDH13 CDK1 CDK17 CDK2AP2 CDK4 CFL1 CIMIP2B CKLF-CMTM1 CKMT2 CKS1B CKS2 CLDN1 CLDN2 CLDN3 CLDN4 CLEC11A CLEC4E CLIC5 CLIC6 CMTM3 CMYA5 CNKSR3 CNN2 CNN3 COL1A2 COL22A1 COL23A1 COL3A1 COL5A1 COL6A1 COL6A2 COL6A3 COQ8A CORO1B CORO6 COTL1 COX6A1 COX6A2 COX7A1 COXFA4L3 CPNE8 CPXM2 CRABP2 CRIP1 CSF2 CSRP3 CST3 CTHRC1 CXCL1 CXCL2 CXCL3 CXCL6 CXCL8 CXCR4 CYB5B CYB5R1 CYB5R2 CYBRD1 CYP3A5 CYP4F12 DCAF6 DCBLD2 DCDC2 DDB2 DDIT4L DEGS1 DHRS3 DHRS7C DNTTIP1 DOK5 DPYSL2 DPYSL3 DUOX2 DUSP26 DYNLL1 EBI3 ECM1 ECM2 EEF1A1 EEF1A2 EEF1B2 EFHD2 EFNB1 EGLN3 EGR1 EIF3K EIF4A1 EIF6 ELK3 EMILIN1 EMP1 EMP3 ENO2 ENO3 EPAS1 EPB41L2 ERRFI1 F2RL1 FABP3 FABP4 FABP5 FADS2 FAM180A FAM3C FAM47E-STBD1 FBP2 FBXO40 FCER1G FEM1A FEZ1 FGFR4 FHL1 FHL2 FKBP10 FN1 FNDC5 FOSL1 FOXM1 FSCN1 FUT8 FXYD1 FXYD2 FXYD5 FXYD6-FXYD2 FYCO1 G0S2 GADD45G GALNT14 GAS6 GDPD5 GJB2 GNAO1 GNB1 GNG11 GP1BB GPD1 GPR143 GPRC5A GPX3 GSTP1 H2BC12 HAS3 HBA1 HBA2 HIF1A HLA-DQB1 HMGA1 HMGA2 HMGN1 HOXB8 HSD3B7 HSP90B1 HSPB2 HSPB3 HSPB6 HSPB7 HSPB8 HTRA1 IDH2 IDI2 IFI16 IFITM1 IFITM2 IFITM3 IGF2 IGF2BP2 IGF2BP3 IGFBP4 IGFBP5 IGFBP6 IGFL1 IGFN1 IL13RA2 IL17D IL17RC IL1A IL1B IL1R1 INS-IGF2 IQGAP1 ISG20 ISYNA1 ITGA10 ITGA3 ITGA7 ITGA8 ITGBL1 ITIH4 ITM2B ITPR2 JPH1 JPH2 JPT2 JSRP1 KIF12 KLHL29 KLHL41 KPNA2 KRT18 KRT19 KRT8 LAMB1 LAMB3 LAMC1 LAMC2 LAPTM5 LCN2 LDB3 LEMD1 LGALS1 LGALS3 LIMCH1 LMCD1 LMNB1 LMOD1 LMOD2 LMOD3 LRRC2 LRRC20 LRRC39 LYPD1 MAMDC2 MAP3K20 MARCKSL1 MARVELD1 MATN2 MCM7 MEF2C MEOX1 MFAP5 MFGE8 MICOS10-NBL1 MMP1 MMP10 MMP14 MMP7 MMP9 MPZL1 MSS51 MT1E MT1M MT1X MT2A MTHFD1L MTMR11 MUC1 MUSTN1 MXRA8 MYBPC1 MYBPC2 MYF6 MYH1 MYH2 MYH6 MYH7 MYL1 MYL2 MYL3 MYL6 MYL9 MYLK2 MYO18B MYOM1 MYOZ1 MYOZ2 NBL1 NDRG2 NECAB2 NETO2 NFATC2 NFE2L3 NFKB2 NME1 NME4 NMRK2 NOTCH3 NPC2 NPM3 NPTX1 NR0B2 NR4A1 NT5E NTN1 OCIAD2 ODC1 OSBPL3 PABPC1 PACSIN3 PADI2 PAX8 PCDHGA11 PCDHGA12 PCDHGC3 PDE1B PDE4DIP PDIA3 PDK4 PDLIM3 PDLIM5 PDZK1IP1 PEBP4 PERM1 PFN1 PGAM2 PGM1 PGRMC1 PHLDA1 PLEK2 PLEKHA1 PLEKHB1 PLIN4 PLK1 PLK2 PLPP1 PLPP2 PLPP7 PLSCR1 PMEPA1 PON2 POPDC3 PPIAP40 PPP1R13L PPP1R1A PPP1R3A PPP1R3C PRDX2 PRELID1 PRSS21 PSMC4 PTBP1 PTGS2 PTH1R RAB34 RAMP1 RARRES2 RBFOX1 RBM24 RBM3 RCN3 RGS1 RGS2 RIPK2 RNASE1 RNASET2 RNF122 RNF207 RPL3 RPS17 RPS25 RRBP1 RTN2 RYR1 S100A1 S100A10 S100A11 S100A16 S100A2 S100A4 S100A6 S1PR3 SAT1 SCG2 SCN1B SCNN1A SDC4 SEMA3C SEMA6C SEPTIN5 SERPINA3 SERPINF1 SERPINH1 SFRP2 SFRP4 SGPP2 SH3BGR SH3BGRL3 SH3KBP1 SHC1 SHISA4 SLC16A14 SLC16A4 SLC25A4 SLC25A5 SLC2A1 SLC2A5 SLC38A1 SLC39A14 SLC44A2 SLC7A7 SLCO4A1 SMARCD1 SMCO1 SMTNL1 SMTNL2 SMYD1 SNTA1 SNX10 SNX7 SOD2 SOX9 SPARCL1 SPATS2 SPC24 SPHK1 SPINT1 SPINT2 SPOCK1 SPON2 SPP1 SRPK3 SRSF9 SS18 STAC3 STAT6 STBD1 STIMATE-MUSTN1 STK39 STMN1 STMN3 STRIT1 STXBP2 SUCLA2 SUMF2 SYNPO2 SYNPO2L SYPL2 TAGLN2 TAX1BP3 TBX5 TCEAL9 TFPI2 TGFB1 TGM2 THBS2 THBS3 THBS4 THEMIS2 THY1 TIMP1 TIMP2 TIMP3 TK1 TLE2 TM4SF1 TM7SF3 TMC5 TMEM106C TMEM132A TMEM158 TMEM163 TMEM38A TMEM51 TMEM52 TMOD1 TMOD4 TMPRSS2 TMSB10 TMSB4X TNFAIP2 TNFAIP6 TNFRSF10B TNFRSF12A TNFSF9 TNNC1 TNNC2 TNNI1 TNNI2 TNNT1 TNNT3 TNS3 TP53I3 TPD52L1 TPM1 TPM2 TPM3 TPM4 TRAF5 TRIB3 TRIM47 TRIM54 TRIM63 TRIML2 TRNP1 TSPAN1 TSPAN15 TSPAN4 TSPAN7 TSTD1 TTYH3 TUBA1A TUBA1B TUBA1C TUBA4A TUBA8 TUBB3 TUBB6 TWF1 TWSG1 TXNDC5 UBE2C UCP3 UNC45B USP13 VAMP5 VGLL2 VKORC1 VMP1 WDR54 WNT5B WWTR1 XIRP1 XIRP2 YBX3 ZFP36 ZNF106
Column: Table_5.xlsx-シート1_-_Kmeans-Unnamed_1
Caption: Kmeans Enrichment analyses for gene functional and ontological characterization ( Supplementary Figure 4B and **Tables S5**)  Click here for additional data file

Paper: PMC9169059
